Paper: PMC8021900 (part 2 of 2)
Gene lists read by software from the paper's tables and supplementary files (Rummagene). Names were converted to human gene symbols, whatever the organism studied; row order is not kept.

Column: Table_1.xlsx-ST_3G-Unnamed_5
Caption: v7.2, and predicted with moderate confidence (CWCS between −0.2 and −0.4 for TargetScan v7.2) (**Supplementary Text 1**)  Click here for additional data file
Genes (2271): MTPAP, HOXD4, HERPUD1, MTRF1L, PCP4L1, STX1A, PSG4, MDM4, RABL2B, CPEB3, F2, SIRPB2, QKI, TNFSF12-TNFSF13, HMGCLL1, FOXQ1, ZNF493, SERHL2, DCAF12L1, EBPL, ZFP41, KRTAP4-2, ZCCHC17, TGFBR1, CEP19, CR2, KRAS, TRMT61B, HDDC3, KCNJ2, CTSV, ZNF234, PER2, DLL1, NPM3, PPP1R18, NID1, PMFBP1, ZNF7, PRKD3, PLEKHH2, MSRB1, SHTN1, PGAP4, CXCL16, ZFTRAF1, LHX5, TUFT1, STAU1, CALD1, TGFB3, GATC, FGF23, CYREN, EPN2, ORC6, TTC23L, PTH1R, SLC16A14, REV3L, LETM2, JRKL, CBL, BLOC1S5, HAPLN1, MEF2A, ASPNAT, RCBTB2, ITGB4, ORMDL1, CAV3, NMI, TSEN15, ARCN1, KCNJ6, DGKZ, TXNDC5, TMEM154, LRRC40, ITIH1, POC1B-GALNT4, KRT72, NAGS, EIF4E, ICAM4, KLHL28, ZNF16, MAN1B1, COL1A1, SLC6A14, KCNAB2, CD200, RAB27B, FAM177B, CTDSPL, TET1, SMIM7, NMUR1, PITX3, MRGPRX3, PCDHA4, NUMB, MBL2, IL2RA, OR7D2, OR10G2, SHISA7, PRTFDC1, LYRM4, FOXE1, HOXB8, GPX6, FSTL3, SLC44A1, CCDC117, DMAC2L, ETS1, SMAGP, PRDM6, SPIN4, GLIPR2, NIPSNAP3A, CDC42, PDZD11, GPATCH2, SLC25A15, ENPP5, APOO, TBC1D7, ETFA, ZNF667, PRG2, GPX7, GPD2, PREB, CYB561A3, SLC5A8, POLR1C, SP1, SSTR1, HSPA12A, PDF, VGLL2, TWF1, PRR19, TNKS2, WDR48, CCL22, MAP4K1, VPS4A, SGSM2, FGF7, PIK3R5, ADAMTS15, SMS, CNTNAP4, IKBKE, TRMT10B, FERMT2, DSCC1, IARS1, UBE2NL, CERS2, ZNF286A, SH2B2, SFXN2, FUCA1, FXYD2, PGD, RTN3, BTBD3, CASP2, CFAP44, NEUROD2, EID2, CNTF, LIMD2, BCL10, RGL3, FAM53A, GNG13, JADE2, PPP1R14D, ESR1, SLC22A7, KREMEN2, MAGEA11, RAB4B, MYB, FUT4, TNNI1, SPRED1, IRX2, MIPOL1, SLC22A31, CDK13, KCNC1, TMEM212, MLF1, CACNB3, TPD52L3, TBX19, MAML1, SSNA1, M6PR, EVA1C, TLL1, NKX6-3, TFEC, INIP, RTL6, FBXO10, RAB38, DEFB132, GRIN2B, CXorf38, ALDH3A2, REDIC1, ZNF84, AGRN, MVK, NGB, GEMIN8, XAGE5, LRP11, PDLIM7, VAMP4, ZWILCH, ANXA2, GNG5, VASN, CRTAP, KCNE3, FUZ, SLC25A35, TMEM215, PATE4, HMGN3, GSTT1, CYS1, SHFL, CXCL9, FAM43B, PDIK1L, PCDHA12, CNBD1, MTMR11, CCDC146, EIF3H, PROK1, NCEH1, SLC16A9, NGLY1, GNG12, CREB1, KANSL2, PTPRK, DHX15, SCNN1G, TMEM47, YWHAQ, HID1, HSPB7, SH3BGRL3, GFRA3, MCC, QPCTL, RGS7, TRPC4AP, BATF, FCRL6, TTC1, PDZD7, LRP8, ELOVL4, GATA6, CNR2, BLMH, PCDHA1, KCTD5, PCSK5, VIM, RBM46, ARRDC3, MBIP, MAEA, MAPK13, SYT5, CST3, POU6F2, OLIG3, SV2A, KCNK9, CD34, GMNC, RHOA, KCNB1, PPARG, MMD, EME1, FZD7, SLC45A1, CAV2, LIG3, PARP11, DPF1, ASXL3, MINAR1, TINF2, COL25A1, AGFG2, TNFRSF1A, COL4A5, RCN2, KSR2, NSL1, APOBEC3F, PLN, ZNF791, CD47, LIMK2, C2CD3, RBFOX3, TTC31, IFT140, PCDHA7, NSMCE3, EML4, PLAG1, SRA1, TSPAN14, DHFR2, S100A16, PCDHA13, BEAN1, RALB, PCDHA3, FYB1, CLEC3A, SERP1, TRIB1, RABEPK, IL24, MXD4, THAP4, INSIG1, TRIM63, FBXO28, C12orf43, KRCC1, TNFRSF13C, PRKCG, APOL1, ERMP1, PSMG2, GOLGA7, HNRNPU, PFN2, BLCAP, ELN, NAPB, PAQR4, BAALC, DLGAP2, TMEM128, FBXL14, ACTA2, ALDH1L1, NXPH1, NOS1AP, SGPP1, RAB3B, BPIFB4, SIMC1, GLTP, MET, CYP26B1, VCAN, CXCL17, OVOL2, KBTBD12, CD300LD, CTSF, ARG2, UVSSA, IQSEC2, SMARCB1, PERP, SERPINB5, TMED8, CLCN2, DNAJC16, RNF187, RAP2C, DPY30, TET2, MAP2K1, UBP1, GPAT3, ITGB1BP1, SYT14, OPN3, OSGIN2, TMEM200B, PTER, LYSET, COL4A2, EDEM1, SERPINF2, RHAG, ABHD11, POLA1, BMP3, RB1, PLA2G2F, C10orf71, PTBP1, P2RY14, STRIP2, GJA3, WDR83, CTBP1, LYSMD1, SYNGR3, PM20D1, PPIC, CTSC, TFAP2C, RRM2B, MUC22, FAM9C, DENND3, PKM, ATP5IF1, AIRE, ZBTB5, SYPL2, ZNF627, TMEM178A, NXT2, MAFK, DUS1L, TNFSF13, RPP21, RPL22, DNAAF8, PASK, TESPA1, ZNRF3, S100A9, CERK, MRAP2, RAB33A, ZNF628, GOLPH3L, TTR, PATZ1, NME7, SOFU1, VKORC1, ONECUT2, GINS3, CARD16, PADI1, ANKRD44, POGZ, THBS1, ARHGEF33, SNTG1, ETFRF1, MEX3B, CAP2, NUDT4, TMEM239, NYX, RAMP3, RAVER1, BOLL, CAVIN1, PLAC1, MTMR12, MT-ATP8, PCDHA9, DTWD2, CDK3, RNF39, SLC50A1, CA10, FABP1, GYPE, SHROOM2, SLC19A3, RTTN, MATCAP2, ARF5, MPIG6B, KCNK3, HNRNPA1, CYB561D1, IL20, RAD54B, WNK4, HHEX, ZP1, COL9A1, JCAD, SMIM28, ZNF577, TPM4, ISY1-RAB43, COG8, IRGQ, ZNF37A, AKAP9, AIPL1, HMGA2, CREM, ID1, PCP4, MFAP3, CYP1A2, SLC35G1, VSTM5, CMTM1, PHYHIPL, SEPTIN3, ZBTB35, ARFIP1, WDR31, MT1H, ZNF646, MRO, DUSP7, CAND1, PXYLP1, CDRT4, PSKH2, SPSB4, FUT1, ALDH16A1, CDH12, EXD2, TLCD3A, LIPI, SOCS2, IMMP2L, SATB2, HSD17B3, GRB2, FLYWCH1, KCTD20, BAK1, ANK3, MPDU1, LHX9, CORO1C, SRF, CREG1, CALCR, ALPI, LSM2, SYP, CTXN3, GRAPL, TRIAP1, RPS12, PRR14L, PDCD4, PACS1, OLFML1, SCRG1, MS4A10, SMIM15, H4C8, GIGYF1, APEX1, STYXL1, ERGIC1, DPF3, ASH2L, SPRR2G, MRPL27, ADAMTS7, PICALM, COL15A1, MESD, COL26A1, TRA2B, HIF3A, VAPB, KCTD3, PDE6H, HARS2, PGBD5, ADPGK, SLC35F1, SMIM30, SLC9C1, MYL12A, AGTRAP, CPLX2, IZUMO1R, SMAD7, KRTCAP3, ZNF281, ZNF551, PIP5K1C, SNAI1, SUFU, GABRD, MYEOV, CD300E, SLC30A3, TPK1, PPIB, CBX6, GAS2L3, E2F3, BCL2, GFI1, DCP2, RAB43, STARD4, TANC2, PIK3R1, MTHFD2, SLC36A1, S100A4, VAT1, ELFN1, SHANK1, BCL2L10, TMEM183A, SP140L, TFEB, SMIM2, SDR9C7, ANP32B, SERPINB9, ENOSF1, YWHAB, BACE1, MT1F, GPM6A, APBA2, ZBTB8B, STRA6, LAPTM5, SSR2, PDGFB, FANCD2OS, UNC93B1, ZFP69B, DNAJC24, TBPL1, SHISA6, TMEM273, RHBG, LZTS3, SLC17A9, RFNG, DIO2, CCND2, SOHLH2, NECTIN1, ARHGAP44, KLHL42, H2BW1, PCDHA5, ZNF814, COL8A1, C20orf173, SERPINA11, ATMIN, WDFY1, TNFRSF10A, SNED1, TIPE2, MARCKSL1, HACD3, DIXDC1, CD2AP, CXorf65, FOXC1, RASSF8, GRIP1, PRRT2, GCH1, TRPS1, SACK1A, ANTKMT, ZNF740, ACOT6, RBP7, P4HA3, TMEM130, SF3B4, PPP4R4, CAPNS2, P3H1, FOXL2, FAM167A, AP3B1, CDC42SE1, IL20RB, EGFR, SELENOM, LYSMD3, SMCO1, SYNGR2, PMP22, DOK5, STRN3, FGFBP1, MARCHF10, ATG4B, TNS4, SMUG1, LILRB4, ZNF354A, AGPAT4, ISY1, PRR29, TBCCD1, ARHGDIB, SEMA4G, DDA1, KIF17, PTPRZ1, RBM7, ADAMTS9, PCDHGA8, GNPNAT1, VTCN1, ATP2C1, NUCLEOLIN, GTF2H5, MAB21L1, TLCD3B, CD4, TMOD2, SMIM17, NEXMIF, RIT2, SYT2, SMIM34, CD3G, RTN4RL1, AKR1B10, AMER1, GNPDA2, ASIC2, MAGEB6, HMGN4, SERPINH1, TENT4B, IFI30, PCDHAC1, CSRP1, PLEC, FSTL4, RGS21, RBPMS, AP4M1, DEPDC1B, KRT2, EIF2B1, NCKAP1, RABGAP1L, TPM3, CLTC, CNN3, ZNF599, MOAP1, MAMLD1, ZNF324, PIGF, CKS1B, HOXA13, ATR, SGMS2, TSPAN18, MINAR2, PGM2, GNAO1, CLDN18, MPP2, SLC7A13, TFR2, GPX2, CMC2, GALNT11, IREB2, ODC1, SLC36A2, SLC25A1, PTHLH, CA1, ELMOD1, NLK, AKR1B15, GPALPP1, SPHK1, HSD11B1L, UTRN, SPP2, TAFA3, JPT2, ICOS, EIF4A1, CYP4F3, CENPL, EFNB1, S100A7A, NELFA, TMEM35A, UST, TPM2, GDPD4, SLC22A4, MTRF1, SCP2, RAB37, MIGA2, DLD, SUMF2, AXIN2, ATG5, NFIC, DBNDD1, COL5A2, YPEL2, CBX3, AGMAT, CUTC, COL21A1, ZNF710, H3C2, EMCN, LOXL4, ANKRD52, TFAM, BEST1, SYNPO2L, GALNT4, CXCL11, MXD1, TCAF2, STX1B, MORF4L2, OAT, MOB3B, RETSAT, HHLA2, CTBP2, ATAD3B, TPPP, RBMXL1, MS4A8, SLC44A5, GOLT1B, STOM, CEND1, FXYD4, CHRM3, CXCL10, ANKRD61, RARB, RBMS1, PET117, BOD1, GIMAP2, PPP1R3D, DUS4L, ULBP2, CDK6, ZMYM1, DONSON, BRI3BP, CRIPTO, MREG, SLC25A30, SLC6A3, CCSAP, USE1, RCN3, BTD, RDH16, C1orf56, C19orf84, RNF144A, CCR1, SPRED3, CCL28, ODF2, REL, CCDC180, GAGE10, SLAMF7, TTL, JAG1, EDN1, ARID1A, PI15, SMIM19, SHOX, RBM28, DDX17, FAM167B, FOSB, NPFFR1, MEAF6, FRAT2, TENT5A, TEFM, FOXL2NB, ARPC3, AXL, MAPT, LIN54, LIME1, VAMP7, CNR1, CRAMP1, NRP1, CNNM4, ST8SIA3, SAC3D1, CPA3, CAMK1, PROZ, RNF148, KIAA1210, VMA12, UTS2B, SLC25A31, AQP3, LYST, HDAC1, CCDC38, LY86, PRSS54, TBC1D32, ANKIB1, ROCK1, SNAP25, MPZL3, MS4A15, EEF1AKMT3, CDCA3, LIN7C, TAF9B, SOX12, APOL6, XPNPEP3, PRSS21, PYDC1, HAND2, TMOD3, ZNF260, CDK14, ZNF366, NELFCD, UBQLNL, RCL1, HNRNPH2, ACVR2A, RBMXL2, ZNF300, NOVA2, FSTL1, THYN1, CNIH1, PLOD2, COL5A1, H2BW2, SNAPC3, SH3PXD2B, CMPK1, VGLL3, ZNF410, COIL, TNFRSF10B, RBM27, XPO6, TMEM170B, SMC1B, PEAK1, AP5S1, DCUN1D2, SLC9A2, ATAD3A, FGF1, ESYT3, VEGFA, NFATC4, CLSTN1, RFT1, HAPSTR1, SLC39A4, EPHA4, EPHX3, IL3, LEF1, NPY1R, RAB5A, FOXJ2, GAK, TGIF2LX, SPINK7, GALNT7, RIC8B, ZNF630, GSTA4, CD300LB, GREM2, BBS7, XYLT1, CFL2, IMPACT, ADRA1D, TPM1, CHST8, ZNF251, NUPR1, TMT1A, PNP, FKBP1B, ZNF250, RERE, OSTN, SHPRH, GFRA4, NAAA, TSPAN5, LDHA, STMP1, FNTA, THRAP3, MCMBP, TMEM126B, GPR137C, RAB42, SRRM4, PAGE1, GAS7, LRRC58, TRIB2, CTNNAL1, OR2H1, PFAS, WIZ, KLHDC10, SLC30A8, EHMT1, TPD52L1, ORMDL3, SCG2, KRTAP10-7, ZHX2, CTNND1, TM9SF3, NAGPA, CHST11, ZNF510, VPS37C, LARP4, UNC119B, TOR1AIP2, RALGPS2, SYNE1, COL4A4, PLPPR4, SNX6, GJA1, PRR11, ADAMTS17, TMEM169, RUFY3, NCR3, RAB36, TIMM8B, NID2, IL36G, CDNF, NTRK3, TLX3, CLCN3, TSPEAR, KRTAP4-1, STUM, SDC4, TRIM9, KCND3, CCNF, RPS5, LAMA2, GSTP1, LDOC1, INHBB, DHRS13, GP1BA, PPP1R9A, SLC6A17, SNX24, FOXC2, NOTCH2, PCDHA10, CNN2, GCSAM, PTP4A1, TMUB2, NAV1, FEM1B, ALKBH1, ARPP19, MT1M, TNFAIP3, DGKH, NDUFA3, BDNF, HACD2, ITM2A, NAV3, C1D, C2orf15, MCL1, PAX3, GABPB2, DCBLD1, FBXO16, COL2A1, VAMP2, NETO2, KRTAP17-1, IMPG1, MSANTD2, TMEM141, ADA, MAFF, ARHGEF7, CAAP1, DCP1A, SMARCD1, ERG, TFAP2D, KDM5D, HIGD1A, CHST12, ENTPD2, DNAJB1, HS3ST3B1, TRIM6, KLF7, EVI5L, LIN52, ERICH4, POLR1H, METTL8, PTTG1IP, EIF4E2, CCDC7, FAM81A, KCNQ1, BCL2L2, DLEC1, CCT4, MMD2, SLC25A20, ARL11, SLC25A44, YTHDF1, VIRMA, COL5A3, SAMD5, TMEM98, LGALS9, CDON, C1QTNF6, B3GALT5, CD27, PYCARD, TFF1, ADH7, CCNJ, ZNF25, MOB3A, DCLRE1A, TSPAN4, TAF11, SP8, KCNH2, RNASE13, ZKSCAN3, MTX1, RPAP3, SPRYD4, CBARP, PRR23B, CHFR, DPYSL4, CSTA, KIF2A, IL17RD, ANHX, DRAXIN, UCN2, RCVRN, SDHD, TTC5, ZNF605, CRAT, OST4, IQUB, ZNF28, CYB5R5, TUBA1A, GSTA2, PRPS2, ANKRD45, CA7, ATP6AP2, NETO1, MYC, TMEM234, SURF4, CT83, LELP1, DNMT3B, PITX1, KRABD4, MBD3, EVI5, RAB11FIP2, CLDN23, ZFP36L1, KDM6B, ANKH, DPP3, SEPTIN2, MYH11, SERPINE2, RDH11, UHRF1, PTBP2, KIRREL1, AP3S2, GCFC2, POLR2D, PPP2CA, ZDHHC16, PEG10, TGFBR2, ZNF516, OR10A2, COX19, RECK, GLRX5, TENM1, ZBTB34, YWHAH, STAB2, TMEM79, IL22RA2, GPRC6A, C1orf74, CSNK2A1, ADAR, GZMM, TMEM236, CDH13, MOK, NUBP1, TNFRSF9, TWIST2, HEXD, CLEC2D, FAM228A, SLC25A40, CMPK2, UBE2L6, ZC3H7A, PPME1, UBE2L3, PPIL6, ADAMTS2, MXRA8, DESI2, RPL36A, CCDC50, RPL14, HHIPL2, HAS3, AP3D1, CNOT6, ISCA1, RMND5A, LDLRAP1, A2M, ERBB3, UBL4B, PCDHA11, RPS17, NPAS3, FHL2, PXDN, RCAN2, ZC3H11A, AFTPH, PLA2G15, KITLG, ECE1, CD28, NEIL2, FBN1, EPB41L4B, PNRC1, PIGQ, LAMC1, TCL1A, SDK2, TRAPPC3, LHPP, F11, CLTA, BNC2, YOD1, GABRA1, JAKMIP3, CCDC138, DDX39B, VASH1, PXDC1, SPARC, ZBBX, ZBED8, CDK9, CTXN2, SH3BGR, ACTRT2, ADSS2, POU6F1, NDST1, INMT, ROBO1, GOLM2, SPRR2A, ZFHX3, DDIAS, SH2D4A, COL6A3, TRIM39-RPP21, CLBA1, DHRS3, PBX3, PTRH1, PIRT, LIX1, ATF3, COL22A1, KLHL8, HLA-DRB1, ZC4H2, RPS6KL1, GYPA, IFT52, MRPL45, SLC1A3, MAP3K7CL, SNX20, TP53, HPS4, GNPTAB, ZNF256, ZBTB37, CASP8, CTNND2, SEMG2, HNRNPL, POLA2, RGS17, PIGZ, GPSM3, COL27A1, DNAI2, GDAP1, SMTNL2, APLN, SPRING1, RXYLT1, ZNF273, SLC15A3, TNS1, PSG1, TNFRSF19, USB1, PRKCQ, SLX9, PLA2G2D, ALDOA, CD59, SFTPD, RPAP2, LVRN, PPM1D, LRFN1, PPP2CB, ACKR1, NDUFB5, LCA5L, SYT1, TIPE1, AGTR1, CHD3, PIK3R6, FOXP1, CCN5, HNF4A, TNPO1, E2F5, APOH, RRAS, TRAF6, PKP2, AR, ZNF487, ZNF774, TDG, SH3GL2, LGR4, KRTAP1-5, POLE3, TMEM121B, SFXN1, GSDMB, CAP1, GPR156, TMSB15A, RNFT2, KRTAP13-4, TMEM200A, COL7A1, LASP1, NANP, CRISPLD1, PPDPFL, EPHA6, JDP2, SLC25A27, DNAJC5G, CDIP1, ZBED3, ING3, SULT1C2, SRPK2, CLIC5, TP53INP2, SELENOP, ARL5C, MBTD1, GAGE12B, PHF21B, SMIM24, ARL8B, TTPAL, IGF1, TBX21, GPR22, ACRV1, IQCJ, NOTCH3, SIM2, BAD, SCN2B, TRAM2, MT-ATP6, DCTN5, RBAK, FUT8, LARP6, COL1A2, GPI, FAAP24, ANGPTL8, BMF, SS18L1, TUBD1, UBASH3A, ABRAXAS2, IGSF3, TSC22D3, CPNE3, DOLPP1, PWP1, IYD, TIMELESS, ARF4, GARNL3, GABRP, TNFSF8, HMCN1, CYP3A5, TET3, PPP1R3E, CACNB1, WFDC3, MYRF, SPCS2, PLET1, HOXB4, RNF19A, TNFSF10, SPEM2, FGF16, ZNF304, COL19A1, BGN, KMT5C, BRCC3, VTI1B, GLOD4, ZNF365, RAB26, GABARAPL1, IL12A, ALG11, SRSF2, DMP1, PPP1R1C, CCN2, TTC19, THAP1, GPD1L, NANOS1, SLC38A12, AK3, CCL2, SLC24A4, TRIM2, PCARE, PPP2R3A, GBA2, S100A7, PDCD10, GOSR1, FAM89A, DCTN3, SAMD9, LETMD1, RIGI, TRIM50, ABI3, ARHGAP26, NABP1, HSDL1, INA, NKAIN4, DDX55, SLC35D2, DCX, NREP, SLC38A7, UQCR11, EHMT2, GNA12, FABP4, RAP2A, MAP3K2, C4orf33, SNAPIN, ANKRD13B, TRIM44, SLC31A2, ST3GAL3, FGF19, KCNMB2, REEP6, HSPB6, TUBB1, YBX3, ARHGAP29, SLC51B, SRI, ZNF580, PSMG4, SLC6A6, ATXN3, FGF9, WNT1, NFATC2, ZNF275, ZHX1-C8orf76, MRPL35, MTCH2, UBQLN1, TMEM167A, SIRPG, NRIP3, RABL2A, PAN2, ABTB1, RCAN1, TPD52, PTEN, CHAD, TAC1, MOV10, LYPD8, MPPED2, KCTD18, TIMP3, PAX7, TMEM243, PCDHA8, OR51B5, RBBP9, PLEKHA3, RUNX2, ARHGAP9, SLC35B2, TNS2, MTHFD1, DGKD, DUSP16, CD19, SOBP, BCAN, CGA, NDRG3, LAT2, ZNF264, NCR3LG1, HECTD2, ZNF280C, TMEM123, TMTC1, MSC, MYF5, KCNIP3, SLC35G2, FOXI1, PDGFRA, MFAP4, ROCK2, EBAG9, NDRG1, C5orf22, FARP2, ACTL10, PCDHA6, XXYLT1, ABHD2, FGD6, LY6G5C, NFIA, LANCL2, NT5C1A, RSRP1, IL19, SGK1, PRDX3, DYDC2, FSHB, GNAS, ALDOC, PRSS27, ZNF541, ZKSCAN4, GREM1, AIFM3, SLC23A3, ARHGAP36, COX20, ISG20L2, PCOLCE2, ELF4, WASF1, ZDHHC17, OSTC, RUSF1, CPED1, CALB1, SERPIND1, LETM1, CIMIP5, SSX5, LZTFL1, RNF138, SERINC1, GDNF, PDE8B, PSME3, ARHGAP1, GAS1, ASB4, SULT1E1, EIF1AX, TGIF2, PRX, CYCS, ADRB1, ZNF267, RGS9BP, CLVS1, GPR6, EML5, EIF3M, NXPH3, SEPTIN8, SEC61B, MYL9, RNF207, TBC1D8B, KIAA1217, KIF3C, HTR2C, AGRP, PTPMT1, SIDT1, TFRC, STX5, FAM234B, SLC25A22, CENPW, C9orf40, DAZL, SCML1, PFDN1, CERS6, GLRA2, SNRK, MAGEB2, SLC17A7, PRAF2, TRIM21, PPP1R3G, SERPINA4, RNF44, TVP23C-CDRT4, AMMECR1L, SLC35A3, SENP3, FOSL1, MLIP, WFDC5, RAP1GDS1, DGUOK, LRRC55, AQP2, KRT7, CRK, ADAMTS20, PNOC, ATAD2B, VANGL1, DMWD, CEPT1, ADAM33, HOOK3, N4BP2L1, SPIN1, WNT4, PLPBP, KLK10, DGAT1, FAM13B, TMPRSS11F, FKBP6, ARID2, ZNF233, SH3BP5L, FAM120AOS, FAF2, FICD, PIGG, FSCN1, MARCHF8, FTL, PCDHAC2, SLC46A2, C16orf96, PTPN18, CELF6, ETV4, NASP, DYNC1LI2, MAP3K13, HORMAD2, SCN4B, PCDH12, EMP2, ADAM11, EML2, AZIN1, GPR37, HS2ST1, C1orf105, AIMP2, NPAP1, GNAI1, TXNDC2, HUNK, OMP, TEX35, ATP6V1B2, MAPRE2, H3C11, PDE7A, C2CD2, RIMOC1, CAMSAP1, GABRA3, IGF1R, CETN3, VPS52, SAMD12, TNFSF14, P2RX2, MCM5, SLC6A1, BORCS8, PAK1, SRSF9, PRR23C, MAL2, SRSF10, PLPPR1, RBM14, FUT9, LY6G5B, BICC1, LILRA1, CCDC78, KIF4A, CLEC2L, SNIP1, CFAP43, PURA, DDX21, POGLUT2, ARL14, FAIM, RRAGC, MRPL16, PEA15, KIAA0040, LMO3, CCDC102A, EOMES, TRANK1, HS3ST5, TMCO6, SLC30A7, GABRG3, NFATC2IP, ELF3, HBP1, RPL36A-HNRNPH2, TSSC4, VPS54, TACR1, AP3M2, ARF3, SMKR1, RBMX, UPRT, ADAMTS14, GPX3, SUMO1, ZBTB16, SV2B, INTS9, MYADM, DUSP2, PGAP2, ADAM30, NUP160, ELMOD2, EFNA5, HLA-B, KLRD1, KIT, KCNJ8, CCND1, FLI1, XKR6, MSMO1, TIMM17A, PLEKHB2, CNOT4, SMAD1, SF3A3, MLANA, S1PR3, GPR84, TDP1, FGF10, ACAD10, S1PR1, LSM11, VWA1, HRK, ORAI3, SRXN1, ANKRD29, RGMA, ITCH, RSBN1, PRRG3, FCSK, EGR3, TBCK, NCKAP5, GALNT13, CALN1, MTMR10, TRAF4, CUEDC1, SCGN, AREG, BTG2, HPGD, BSCL2, PCDHB13, DDX5, ZNF880, DOK1, KCNV1, LMBR1L, COL4A1, EGR1, ARK2C, NME4, RNF141, WDR18, ENHO, FAM3C, RPL35, KRT17, ANAPC7, WASF2, DYM, MYBL2, PAQR7, UCP3, CYP19A1, ID2, VPS35, OTX2, TAF1B, ENTPD7, IGSF1, DYNAP, INPP5F, SOX21, ERP29, CARD18, LPO, VGLL1, MYADML2, ZIC3, SEC23B, STOML1, MED7, NUDT11, KLHDC8B, LRP1, MFAP2, CACNG7, ANKRD28, MRPL19, CNOT8, COX7B, HCN3, CABCOCO1, COL11A1, EXTL3, SHISAL1, SLC39A1, METTL1, PDE1C, FOXO3, PREX1, YY1, LPP, SLC35C1, RBM19, B4GAT1, RNF5, C2orf69, SCD, TAFA5, FOSL2, PIANP, GARIN1B, FBLN2, ZNF569, MYCN, PDGFC, RPS6KA4, PLEKHG2, SAMSN1, KIAA1143, FLOT2, MAN1C1, TRARG1, FAM117A, TLE5, TADA2A, TRIM22, PCGF1, LUZP2, GLOD5, CCNE2, LHFPL6, CNTFR, HSBP1L1, MXRA5, MTARC1, KCNS3, GAB2, AGFG1, ODF1, METTL6, IP6K2, C9orf152, RFXAP, CYTH4, TXLNA, ELAVL3, TMEM106B, RHBDF1, DENND2D, TUBGCP3, KLF4, NOTCH1, NAP1L3, CRTAM, UBE2QL1, SPRN, CEACAM19, REM2, TSPYL2, CDO1, C1S, HAPLN3, LYN, CHP1, NIPSNAP3B, PIK3R2, RBM47, RHOJ, SNX15, CPOX, SH3BGRL2, FRG2C, RSPO4, C6orf118, ANPEP, CAPN6, SMAD9, GARRE1, ROBO3, FAM76A, GBA1, PCDHA2, FXYD6-FXYD2, BLNK, LRRTM4, TSPYL4, TRIQK, KRT6B, RAC2, SCRT2, SPINK8, CRMP1, TAGLN2, SNTB2, OSBPL7, PCIF1, ARHGEF18, ADAMTS10, CSRNP3, DGAT2L6, SCN3B, ADAM10, CCNI2, LRCH1, PAICS, LPAR2, IQGAP3, DIPK2A, CACNG8, DUSP1, COX7C, MRC2, CITED2, LRRC49, SEMG1, ZNF534, TMEM184B, DVL1, EBF2, CD84, CD276, TUBB2A, SLC6A5, SP3, F8, C11orf87, MEST, CDC7, DNMT3A, ZNF584, TAGLN, NSD3, MRPL10, HOATZ, TSN, TIFAB, TBX10, MALL, ZNF157, ARFGAP1, LOXL2, POU1F1, ASAH2B, SEC23IP, WFDC8, ZNF214, STK3, MBLAC1, HDAC4, CHSY1, CHTF8, CFAP97D1, OR6K2, WDR11, GCG, POGK, NUMBL, KIAA1671, PDGFA, DHCR24, BCKDHB, FERMT1, GNAQ, MPV17L2, EDNRB, UBA2, WNT16, GLCCI1, SMIM14, RGS10, GALR1, PTGDR, DUT, ABCB6, AGR3, COL3A1, TMEM178B, CAPS2, KLF15, SESTD1, CSK, RB1CC1, EPOR, LRRC8A, NT5DC4, IDNK, GPR83, RGR, SLC9A6, KRT80, SLC35F2, GEMIN2, TDRD10, B3GALNT1, RTL8A, HAVCR2, G6PD, COMMD2, XRCC3, ASB18, GMFB, SPRY3, RAB30, PPP2R2D, CDCP1, RGS1, POLR2K, SLC48A1, ANGPTL5, SOX4, RPRD1B, ARRB1, TMEM250, TMEM59L, TVP23B, DLX1, SERINC5, TMEM253, VPS37B, ATP6V0A1, UHMK1, SUGP1, BTBD18, CD160, RBM24, CYP4B1, DAZAP1, ZNRD2, WDR45, ALDH1A2, CA3, FAM117B, AFAP1L1, PHLDB3, OSCAR, SLC10A7, CCNC, IQCK, BRINP1, C1QTNF8, CBFA2T3, C7, BCL11A, ENAM, PTMA, ZNF490, LYPD1, ANKRD46, ADORA2A, ONECUT3, XBP1, OR4C6, SEPHS2, EXO1, BCL2L13, AP1G1, ACBD3, PARK7, BLOC1S3, DGCR2, RAET1L, GNL3L, COMMD9, RNASE7, SLFN12L, LIPT2, STK38L, SPAG17, LY6E, MEA1, C12orf57, GAB3, TRAPPC3L, U2AF2, POP4, GPRC5A, PCDH1, PTPRF, VRK2, KCNK17, CASP14, HES7, RNASEL, ZNF282, CAPN15, PGBDF, SIRT1
